Source: Rummagene, which extracts columns of genes from supplementary tables. Genes are given as human symbols even where the study used another organism, and not in the table's order.

Genes (60): H2BC3 H3C11 H2BC26 H2BC13 H3C14 H2AC11 H2AC15 H3C1 H4C2 H1-5 H3C3 H3C2 H3C10 H2BC11 H3C7 H3-4 H2BC9 H1-4 H2AC4 H2AC25 H1-3 H3C8 H3C12 H4C4 H2AC7 H2BC18 H1-1 H2BC17 H2BC1 H2AC16 H2AC12 H2AC21 H4C1 H2AC17 H4C12 H4C6 H1-6 H2AC6 H2BC15 H4C13 H4C8 H4C11 H4C7 H2BC12 H3C13 H2BC14 H4C5 H1-2 H3C4 H4C3 H2BC5 H2AC8 H4C9 H2AC20 H2AC19 H3C6 H4C14 H2BC21 H2AC1 H2AC14
Column: 41467_2019_9982_MOESM4_ESM.xlsx-Fig_4b-Unnamed_7
Caption: Source Data

Paper: PMC6488672
